Paper: PMC4029070 (part 1 of 3)
Source: Rummagene, which extracts columns of genes from supplementary tables. Genes are given as human symbols even where the study used another organism, and not in the table's order.

Column: 1471-2164-15-181-S7.XLSX-bta-miR-193a-3p_target_genes-bta-miR-193a-3p_target_genes_321_highly_predicted_genes
Caption: Target gene prediction of 16 out of 1**7**  Additional file 7: Table S4Predicted target genes of differentially expressed miRNAs in MAC-T cells challenged with E. coli or S. aureus bacteria. This table contains 15 sheets  Click here for file
Genes (311): AAK1, ABI2, ACVRL1, ADAMTSL3, ADARB1, ADCY9, AFF4, AGPAT3, ALKBH5, ALOX5, ANK3, ANKFY1, ANKRD13A, AP2M1, AQP2, ARFIP1, ARHGAP19, ARHGEF12, ARHGEF15, ARID3B, ARMC1, ARNT, ASB3, ATF7IP2, ATM, ATOH8, ATP5PB, ATXN1, BAZ2A, BCL2L2, BICD2, BRPF1, BRWD3, BTRC, C1GALT1, CADM1, CALB1, CALM1, CALU, CAMTA1, CAPRIN1, CARF, CBX7, CCND1, CCNJL, CDC50A, CDK17, CELSR2, CHRNB1, CLSTN1, CLTC, CNBP, CNOT6, COX11, CRB2, CRTC1, CSRNP3, CTDSPL2, DCAF7, DENND5B, DIO2, DLST, DMXL2, DNAJA1, DNAJB9, DNAJC16, DOK3, DOK6, DUSP7, DVL3, DYRK1A, E2F6, EARS2, EIF2AK1, EIF4B, ELMO2, EN2, EPB41L4B, ERBB4, ESR1, ETS1, ETV1, ETV6, F9, FAIM2, FAM114A2, FAM131B, FAM53C, FARP1, FAT4, FGD6, FGF1, FHDC1, FLI1, FLRT3, FOXN2, FOXO4, GABBR1, GABPA, GAS1, GBA2, GDF11, GMEB1, GNAO1, GPR146, GPR75, GRB7, GSG1L, GSR, GXYLT1, H2AJ, HACE1, HEG1, HELZ, HEMK1, HHAT, HIC2, HNRNPUL2, HOXC9, HOXD13, HSBP1, HYCC2, HYOU1, ICOS, IDE, IGF2BP1, IGFBP5, IGSF3, IL17RD, ING5, INO80D, IRF1, ITPR2, JADE2, JMY, KCNE1, KCNH8, KCNJ2, KCTD7, KDM5C, KIT, KLB, KLHL15, KLHL2, KRAS, LAMC1, LAMC2, LAMP2, LGR4, LIMS1, LOXL4, LPP, LRATD1, LRP4, LRRC8A, LRTM2, LYRM2, LYSMD4, MAP3K3, MAPK10, MARK2, MBNL3, MCL1, MED14, MED21, MGAT3, MKLN1, MLH3, MMD2, MMP14, MMP16, MMP19, MPPED2, MYCN, N4BP3, NEDD4L, NFKBIE, NOVA1, NPAS4, NSF, NSFL1C, NT5DC3, NT5E, NUFIP2, NUP50, OSMR, P2RX5, PABIR3, PAIP2B, PARP16, PDE10A, PER3, PHETA2, PIGA, PLAG1, PLAU, PLXNC1, POLR1F, POLR2J2, POLR2J3, PPA2, PPARGC1A, PPP2R5C, PPTC7, PRNP, PSEN1, PSMA5, PTBP1, PTK2, PTPN21, PTPN9, RAP1GAP2, RAPGEF5, RAPGEF6, RBM8A, RBMS1, RFT1, RGL1, RGS9BP, RNF146, RNF222, RORA, RSF1, RTN4IP1, RUNX1T1, RUSC1, SCP2, SELENON, SENP5, SF3A1, SHISA9, SIAH1, SIRT7, SIX4, SKAP2, SLC10A6, SLC10A7, SLC15A1, SLC16A6, SLC23A2, SLC24A4, SLC30A7, SLC35D2, SLC39A5, SLF2, SMG6, SNRPD3, SNX27, SON, SORCS1, SOS2, SOX5, SPATA7, SPNS3, SPOPL, SS18L1, ST3GAL4, ST6GALNAC3, ST6GALNAC5, STARD7, STMN1, STX16, SYT1, TAF7L, TANC2, TAOK1, TAOK2, TAPT1, TBC1D20, TBL1XR1, TCF4, TGFB2, TGFBR3, THNSL1, TIMM8B, TMEM39A, TMEM63A, TNFAIP1, TRAFD1, TREML2, TRIB2, TRIM62, TSC1, TSPYL5, TXLNA, UBA52, UBP1, UPRT, USP32, USP53, USP6, VN1R1, WDR48, WDR82, YIF1B, YWHAZ, ZBTB38, ZBTB40, ZBTB5, ZBTB6, ZDHHC18, ZHX3, ZMAT3, ZNF181, ZNF248, ZNF346, ZNF365, ZNF385B, ZNF385C, ZNF618, ZSWIM5

Column: 1471-2164-15-181-S7.XLSX-bta-miR-423-5p_target_genes-bta-miR-423-5p_target_genes_552_highly_predicted_genes
Genes (537): ABCB5, ABCC5, ABCD1, ABCF2, ABHD12, ABR, ACACA, ACER2, ACHE, ACTL7A, ACVR1B, ADAM19, ADAM22, ADAM30, ADAR, ADCK1, ADGRA1, ADGRB2, ADGRL1, ADM2, AGAP3, AGPAT4, AK1, ALDH1L1, ALDH4A1, ALDOC, ALG10B, ALKBH5, ALX4, ANGPTL2, ANO6, ANP32A, ANPEP, AP2M1, AQP1, AQP5, ARB2A, ARGFX, ARHGEF18, ARHGEF4, ARK2C, ARRB2, ARSB, ASB16, ASB2, ASB6, ASPNAT, ATCAY, ATG4D, ATG9A, ATP10B, ATP11B, ATP11C, ATP2A3, ATP5MC3, ATP8B2, ATPAF1, ATXN7L3, AWAT1, B3GNT7, B4GALNT1, B4GALT3, BAIAP2, BAP1, BBS5, BEND3, BGN, BICDL1, BMP8B, BTBD9, C1QTNF6, C1QTNF8, CACNA1S, CACNA2D2, CADM3, CALM1, CALML5, CAMK1G, CAMKK1, CAPN15, CAPN5, CASKIN2, CASP2, CBFA2T3, CBX6, CC2D1A, CCDC85C, CCL22, CCNF, CD1C, CD209, CD300LG, CD44, CD8A, CDC42EP4, CDC42SE1, CDH5, CDK5R2, CDKN1A, CDSN, CELSR2, CELSR3, CEND1, CENPO, CGNL1, CHN2, CHRND, CIMAP1C, CLCN7, CLDN19, CLDN23, CLEC7A, CLTB, CMTM3, CMTM7, CNN2, COL1A1, COL4A6, COPS7B, CORO2B, CPLX2, CPNE6, CRHR2, CRIP3, CSF1, CTDSP1, CTDSP2, CXCL16, DAAM2, DAP, DCTD, DDX54, DECR2, DGKQ, DLGAP3, DMTN, DMWD, DNALI1, DOCK1, DOLPP1, DPF1, DPYSL4, DUSP8, DVL1, DYRK1B, ECEL1, EEIG1, EFNA2, EGFL7, EIF4EBP1, ELF4, ELFN2, EMP2, ENC1, ENTREP2, EPHA8, EPN2, ERC1, ERI3, EVC, EXOC3, F8A1, FAM114A2, FAM20C, FBXL16, FBXO44, FGFR3, FIGNL2, FKBP4, FMNL3, FNIP2, FOSB, FOXI2, FOXM1, FOXP4, FXYD7, FYCO1, GAB4, GABRR2, GARRE1, GCM1, GLP1R, GLYCTK, GLYR1, GNAI2, GOLGA4, GOLGA7, GOLGA7B, GPR173, GREM2, GRHL2, GRIK3, GRIN1, GRM2, GSS, GYS1, H2AJ, H3C1, H6PD, HAP1, HDDC3, HES7, HIC2, HNRNPUL1, HOXB9, HPCA, HRH2, HSPA12A, HSPA1L, HTR3A, HTT, HVCN1, ICOSLG, IDH2, IFITM5, IL17A, IMPDH1, INPPL1, INTS3, IQSEC1, IQSEC3, IRF1, ITGA5, ITSN1, KCNIP3, KCNT1, KCTD15, KCTD19, KCTD21, KDM6B, KEAP1, KIAA0319L, KIF6, KIFC3, KIRREL3, KLHDC7B, KLHL29, KLHL3, KLHL30, KLK4, KLK9, KMT2A, KRT77, KRT82, KRTAP2-2, LARGE2, LARS2, LASP1, LGI3, LHX3, LIMK1, LMF1, LMTK1, LRRC15, LRRC27, LRRC47, LY6D, LYNX1, MAFF, MAFK, MAML3, MAP1LC3A, MAP3K14, MAP7D1, MAPK4, MAPKAPK3, MAPKBP1, MECR, MED10, MEF2D, METTL13, METTL27, MFAP2, MGA, MICALL1, MKNK2, MKRN2, MMP14, MMP2, MN1, MORC2, MORN3, MPV17L2, MRAS, MRPS5, MSI1, MTA1, MUL1, MYADML2, MYO1D, MYOCD, NAA40, NAALADL1, NACC1, NAGPA, NAV1, NCAPH, NCDN, NCS1, NDST1, NDUFA11, NDUFB7, NEXMIF, NF2, NFAM1, NFATC1, NFATC2, NFIC, NGFR, NHERF2, NKX3-2, NMNAT2, NNAT, NOS1, NOS1AP, NPM2, NPTXR, NRBP2, NRSN2, NSD1, NTAQ1, NTM, NTN1, NUCB1, NUMBL, OAF, OBSL1, ODC1, OGDH, OPA3, OSBP2, OSCAR, OTUD5, PA2G4, PACS1, PAK6, PAQR8, PAX2, PCBP3, PDAP1, PDCD1, PDGFRB, PDK2, PDPK1, PDXP, PDZK1IP1, PEDS1, PER1, PEX10, PFAS, PGAP3, PGRMC2, PHF2, PHF8, PHOSPHO1, PHOX2A, PISD, PITPNM2, PKIA, PLA2G2F, PLA2G6, PLBD2, PLCB1, PLD5, PLEKHA7, PLXNB2, PML, PNKD, POM121, POM121C, PRAF2, PRICKLE3, PRKACA, PTDSS2, PTGFR, PTP4A3, PYGB, RAB14, RAB8A, RAC2, RAMP3, RASAL2, RBM5, RCC1, RCC1L, RELL2, REXO1, RFFL, RGMA, RGS1, RHBDF2, RHBDL3, RIMS4, RIPPLY3, RLIM, RNF187, RNF43, RNPEPL1, RPRM, RPS6KA4, RPUSD1, RRBP1, RTEL1, RTL8B, S100A16, S1PR3, SAMD4B, SBF1, SBK1, SCAF1, SCAMP5, SCARF2, SCN4A, SCN5A, SCN7A, SEC14L1, SELENON, SELL, SEMA4F, SERINC5, SERPIND1, SETD1B, SEZ6L2, SGSM3, SHC1, SIGLEC5, SIN3B, SLC11A2, SLC17A4, SLC20A2, SLC22A12, SLC25A44, SLC26A1, SLC26A6, SLC38A3, SLC44A2, SLC48A1, SLC4A3, SLC6A9, SLC9A1, SLCO2A1, SLFNL1, SMG6, SNX20, SOX12, SP8, SPATA2, SPATA2L, SPRY4, SRM, SSC4D, SSNA1, SSX2, SSX2B, ST6GALNAC6, STK40, SUFU, SUPT3H, SVEP1, SYCN, SYDE2, SYN1, SYNGAP1, SYNGR1, SYP, TACC1, TAF1C, TCL1B, TEC, TECR, TEF, TENT5D, TET3, TFAP2E, TFEB, TGFBR3, TGOLN2, THBS3, THY1, TIPE1, TMED3, TMEM144, TMEM150A, TMEM183A, TMEM186, TMEM187, TMEM208, TMEM229B, TMEM25, TMEM41A, TMEM68, TMEM94, TOMM22, TP73, TPCN1, TRH, TRIM11, TRIM26, TRPM2, TSPAN11, TSPAN18, TSPAN3, TSPYL2, TUBB6, TXNIP, TYRO3, UBA52, UBE2L3, UBE2R2, UBR2, UGGT1, URM1, USP18, USP2, VAMP2, VAX1, VENTX, VGF, VIPR2, VPS37C, VSX2, WDR41, WDR5, WDR81, WIPF2, WNT3A, WWC1, ZBTB4, ZBTB9, ZDHHC6, ZHX3, ZMYND19, ZNF177, ZNF362, ZNF559, ZNF608, ZNF84

Column: 1471-2164-15-181-S7.XLSX-bta-miR-30b-5p_30c_target_genes-ta-miR-30b-5p_30c_target_genes_1360_highly_predicted_target_genes
Genes (1330): A1CF, ABCC9, ABCD2, ABI3BP, ABL1, ABL2, ACAP2, ACTC1, ACTN1, ACTR1A, ACTR3C, ACVR1, ADAM11, ADAM12, ADAM19, ADAM22, ADAM9, ADAMTS14, ADAMTS3, ADAMTS5, ADAMTS6, ADAMTS9, ADGRA2, ADGRA3, ADGRL3, ADO, ADPGK, ADRA1D, ADRA2A, ADRA2B, ADRB1, AFAP1L2, AFF3, AFF4, AHNAK, AKAP10, ALG10, ALG9, ALPK3, AMOTL1, AMOTL2, ANKHD1, ANKRA2, ANKRD17, ANKRD52, ANKS4B, ANO4, ANPEP, AP1B1, AP2A1, AP3M1, AP3S1, AP4E1, APBA1, ARAP2, ARFGEF3, ARHGAP26, ARHGEF3, ARHGEF6, ARID1A, ARID3A, ARID4A, ARID4B, ARID5B, ARK2C, ARL10, ARL15, ARL4A, ARL4C, ARL6IP6, ARPC5, ASB3, ASB4, ASCC3, ATAD2B, ATF1, ATG5, ATL2, ATP2A2, ATP2B1, ATP2B2, ATP8A1, ATP8B1, ATP8B2, ATRN, ATRNL1, ATRX, ATXN1, AVEN, AVL9, AZIN1, B3GALNT2, B3GAT1, B3GNT5, B4GALT5, B4GALT6, BACH1, BACH2, BAHD1, BAZ2B, BBX, BCL11A, BCL11B, BCL2, BCL2L11, BCL6, BCL9, BCOR, BDNF, BDP1, BECN1, BEND3, BEND4, BIRC6, BLTP3A, BMP7, BNC1, BNC2, BNIP3L, BRAP, BRD1, BRD10, BRWD1, BRWD3, BSN, BTBD10, BTBD7, CA10, CABLES2, CACHD1, CACNA1C, CACNA1D, CACNB2, CADM2, CADPS, CALB2, CALCR, CALD1, CALML4, CALU, CAMK2D, CAMK2N1, CAMK2N2, CAMK4, CAMKK2, CAMTA1, CAPN5, CAPZA1, CARF, CARS1, CAT, CBFB, CBLB, CBX2, CBX3, CCDC117, CCDC120, CCDC148, CCDC43, CCDC6, CCDC97, CCN2, CCNE2, CCNJL, CCNK, CCNT2, CCNY, CCPG1, CD2AP, CDC37L1, CDC7, CDCA7, CDCP1, CDH13, CDK12, CEACAM1, CECR2, CELF1, CELF3, CELF4, CELF5, CELSR3, CEP350, CEP72, CEP76, CERT1, CFL2, CHD1, CHD5, CHD7, CHD9, CHFR, CHIC1, CHKA, CHL1, CHMP2B, CHORDC1, CHST1, CHST2, CILK1, CIT, CLCC1, CLCF1, CLIP4, CLN8, CLOCK, CLRN1, CMTM4, CNGB3, CNKSR2, CNOT6, CNOT9, CNTN2, CNTN4, COL13A1, COL25A1, COL9A3, COMT, COPS7B, CORO2A, COTL1, CPEB2, CPEB3, CPEB4, CPNE8, CPSF6, CRACD, CRCP, CRKL, CSAD, CSNK1A1, CSNK1G1, CSRNP3, CTDSPL2, CTHRC1, CTNND2, CTTNBP2NL, CUL2, CYB561, CYLD, CYP24A1, CYRIA, CYYR1, DACT1, DAGLA, DBF4, DCAF5, DCP1A, DCP2, DCTN4, DCUN1D3, DCX, DDAH1, DDIT4, DDX46, DENND11, DENND1B, DENND5B, DEXI, DGKD, DGKZ, DHX40, DIO2, DIP2B, DIP2C, DLG2, DLG5, DLGAP1, DLGAP2, DLGAP4, DLL4, DMD, DMXL2, DNAAF10, DNAJC13, DNMT3A, DOC2A, DOCK7, DOK5, DOLPP1, DPY19L1, DPY19L3, DPYSL2, DRP2, DSEL, DSTYK, DTNA, E2F3, E2F7, EAF1, EBF3, EDC3, EDEM3, EDNRA, EEA1, EED, EFNA3, EFR3A, EGR3, EIF5A2, ELAVL3, ELFN2, ELK4, ELL, ELL2, ELMO1, ELMOD2, ELOVL5, EML1, EML4, ENAH, EPB41, EPB41L4B, EPB41L5, EPC2, EPDR1, EPHB2, EPN2, ERAP1, ERC2, ERG, ERLIN1, ERMAP, ERRFI1, ESCO1, ESPN, ESRRG, EVI5, EVI5L, EXTL2, EYA2, F2, FAF2, FAM110B, FAM124A, FAM131B, FAM133A, FAM13A, FAM13C, FAM168B, FAM199X, FAM43A, FAM81A, FAM91A1, FANCF, FAP, FBXL14, FBXL17, FBXL20, FBXO28, FBXO32, FBXO34, FBXO45, FGD6, FHIP2A, FHOD3, FIGN, FKBP3, FLVCR1, FLVCR2, FNDC3A, FNDC3B, FNIP2, FOXA1, FOXD1, FOXG1, FOXO3, FOXP4, FRG1, FRK, FRMD4A, FRMD6, FRMPD1, FRS2, FRZB, FUT4, FXR1, FXR2, FYCO1, FZD2, FZD3, GABRA5, GABRB1, GALNT1, GALNT2, GALNT3, GALNT7, GALR1, GAN, GARRE1, GATM, GCLC, GCNT2, GDA, GDNF, GFPT2, GIGYF1, GIGYF2, GJA1, GLCCI1, GLCE, GLDC, GLI2, GLUD1, GMEB2, GNA13, GNAI2, GNAO1, GNG10, GNPDA1, GOLGA1, GOLGA4, GOSR2, GOT2, GPCPD1, GPD2, GPR108, GPR180, GPR26, GPR75, GPT2, GRAMD2A, GRB10, GRHL1, GRHL2, GRIA2, GRIN2A, GRM3, GRM5, GTF2H1, GUCY2C, GXYLT1, GZF1, H6PD, HBS1L, HCFC2, HCN1, HDAC5, HDAC9, HECW1, HELZ, HEPHL1, HERC2, HERC3, HHIPL1, HIC2, HIPK1, HIPK2, HIVEP1, HLF, HLX, HMGB3, HNF4G, HNRNPA3, HNRNPC, HNRNPM, HNRNPUL2, HOOK3, HOXA11, HOXB8, HPS4, HSPA5, HTR1F, HTRA3, HTT, HYCC1, HYCC2, IDE, IDH1, IER2, IER5, IFFO2, IFNAR2, IFRD1, IGF1, IGF1R, IGF2R, IKZF2, IL1A, IL1RAPL2, IL2RA, ILDR2, ING5, INO80D, INSIG2, INTS2, IP6K3, IPMK, IRF2BP2, IRF4, IRS1, IRS2, IRX4, ITGA2, ITGA4, ITGA5, ITGA6, ITGB3, ITPK1, ITSN1, JADE3, JAG2, JAK1, JAKMIP2, JAKMIP3, JARID2, JDP2, JOSD1, JPH4, JUN, JUNB, KALRN, KCNA4, KCNJ12, KCNJ18, KCNJ3, KCNN3, KCTD3, KCTD5, KCTD7, KDM3A, KDM6B, KHNYN, KIAA0408, KIAA1549, KIF16B, KIF21B, KIF3A, KIF3C, KLF10, KLF11, KLF12, KLF13, KLF9, KLHL20, KLHL24, KLHL28, KMT2A, KMT2C, KPNA3, KPNA6, KRAS, KREMEN1, KRT7, KRT85, KSR1, LARGE1, LARP1, LARP4, LATS2, LCLAT1, LCOR, LCORL, LCP1, LDLR, LEPR, LGI1, LHFPL2, LHX1, LHX8, LIFR, LIMCH1, LIN28A, LIN28B, LIN7C, LMBR1, LMBR1L, LMLN, LMNB2, LNPK, LOX, LPGAT1, LPP, LRCH2, LRFN2, LRP6, LRRC17, LRRC3, LRRC40, LRRC58, LRRC8C, LRRC8D, LSM14B, LYN, LYSMD3, LYST, MAB21L1, MAF, MAFG, MAGI2, MAGI3, MAL, MAML1, MAN1A2, MAN1B1, MAP3K1, MAP3K12, MAP3K13, MAP3K2, MAP3K5, MAP4K4, MAP6, MARCKS, MARK1, MAST3, MAST4, MAT2A, MATR3, MBD6, MBNL1, MBNL2, MBNL3, MBOAT1, MBTPS2, MCF2L, MCTS1, MDM4, ME1, MECP2, MEF2D, MEIS2, MET, METAP2, MEX3B, MEX3C, MEX3D, MFAP3L, MFHAS1, MFSD11, MFSD6, MIA3, MIB1, MICAL1, MICAL3, MID2, MIER2, MIER3, MIGA2, MINAR1, MINPP1, MIS12, MKRN3, MLLT1, MLXIP, MMD, MNT, MOV10, MPDU1, MPL, MRPS25, MRTFB, MTDH, MTTP, MTX3, MXRA5, MYBL2, MYH10, MYH11, MYO10, MYO5A, MYSM1, N4BP2, NAA25, NAALADL2, NACC2, NADK, NAGPA, NALF1, NAP1L1, NAP1L3, NAPG, NAV1, NAV3, NCALD, NCAM1, NCEH1, NCOA3, NCOR2, NCS1, NDEL1, NECAB1, NECAP1, NEDD4, NEDD4L, NEFL, NEFM, NEGR1, NEURL1B, NEUROD1, NF1, NFAT5, NFATC3, NFIA, NFIB, NFYB, NHERF2, NHLH2, NHS, NHSL3, NID1, NKAIN2, NKTR, NKX2-2, NOD2, NOTCH1, NOVA1, NPAS2, NPR3, NPTXR, NR2F2, NR3C1, NR3C2, NR4A2, NR5A2, NRBF2, NRG2, NRG3, NRIP1, NRK, NRP2, NRXN3, NSD1, NT5E, NTM, NTNG1, NUAK1, NUCB1, NUCKS1, NUCLEOLIN, NUFIP2, NUS1, OMG, ONECUT2, OSBPL8, OSTM1, OTUD6B, OTULIN, OVOL1, OVOL2, OXR1, P4HA1, P4HA2, PAAF1, PABPC1L2A, PABPC1L2B, PAFAH1B2, PAG1, PALM2AKAP2, PAPOLA, PAPOLB, PARP16, PARP8, PAWR, PAX3, PBRM1, PCDH10, PCDH17, PCDH19, PCDH20, PCGF3, PCGF5, PCMTD2, PDCD10, PDCL, PDE4D, PDE5A, PDE7A, PDGFRB, PDP2, PDSS1, PDSS2, PELI1, PER2, PER3, PEX11B, PEX3, PFN2, PGGT1B, PGM1, PGM2L1, PGM3, PGP, PHACTR2, PHC3, PHETA1, PHF13, PHF20, PHIP, PHTF2, PI4K2B, PICALM, PIGA, PIGX, PIK3CD, PIK3R2, PIP4K2A, PIP4K2B, PIRT, PITPNB, PITPNM2, PITPNM3, PITX1, PKNOX2, PLAGL2, PLCB4, PLCG1, PLCXD3, PLEKHA7, PLEKHM3, PLEKHO2, PLPP5, PLPPR4, PLS1, PLXNA1, PLXNA2, PLXNC1, PNKD, PNN, PNP, POGLUT3, POLR1D, POLR3G, PON2, POP1, POU4F2, PPARGC1A, PPARGC1B, PPFIA1, PPFIA2, PPID, PPIL3, PPIL4, PPIP5K2, PPM1E, PPP1R12A, PPP1R14C, PPP1R2, PPP1R9A, PPP3CA, PPP3CB, PPP3R1, PPP4R4, PPTC7, PRCD, PRDM1, PRICKLE1, PRKAR1A, PRLR, PROM1, PRPF40A, PRRG1, PRRT2, PRTG, PRUNE2, PSD3, PSMD7, PSMD9, PSME3, PTGFRN, PTP4A1, PTPA, PTPDC1, PTPN13, PTPN2, PTPN21, PTPRK, PTRH1, PUS10, PXK, QKI, R3HDM1, RAB11A, RAB15, RAB22A, RAB23, RAB27B, RAB32, RAB38, RAB39B, RAB3D, RAB4B, RAB7A, RAB8A, RAD23B, RAD9B, RAI14, RALGAPB, RALGDS, RALGPS1, RALGPS2, RANBP10, RANBP9, RAP1B, RAP2B, RAP2C, RAPGEF2, RAPGEF4, RAPH1, RARB, RARG, RASA1, RASAL2, RASD1, RASGEF1A, RASGRP3, RASL12, RASSF10, RASSF4, RAVER2, RBM12, RBM15B, RBMS1, RCBTB1, RCOR1, RCOR3, RECK, REEP1, REEP3, RELL1, REV1, RFFL, RFTN2, RFX2, RFX6, RFX7, RGL1, RGS2, RGS6, RHEBL1, RHOB, RIMBP2, RIMS1, RIOK3, RLIM, RNF122, RNF157, RNF169, RNF170, RNF220, RNF44, RNF7, RNMT, RORA, RPRD1A, RPRD2, RPS6KA2, RRAD, RTKN2, RTN4R, RUNDC3B, RUNX1, RUNX2, S100PBP, SACK1F, SACS, SAMD4A, SAMD8, SAP30BP, SATB1, SATB2, SBF1, SBK1, SCAMP1, SCARA5, SCML1, SCN1A, SCN2A, SCN3A, SCN8A, SCN9A, SCYL3, SDAD1, SDK2, SEC14L2, SEC22A, SEC22C, SEC23A, SEC23IP, SEC24A, SEC61A2, SEC62, SEL1L3, SEMA3A, SEMA6B, SEMA6D, SENP5, SERPINE1, SETD1B, SETD5, SETD7, SEZ6L, SFXN1, SGCB, SGK3, SGMS2, SH2B3, SH3KBP1, SH3PXD2A, SH3RF1, SHOC2, SIAH2, SIDT2, SIK3, SIRT1, SIX1, SIX4, SLC12A4, SLC12A5, SLC12A6, SLC16A14, SLC1A2, SLC22A23, SLC22A5, SLC25A30, SLC25A34, SLC25A36, SLC29A3, SLC30A4, SLC35A5, SLC35B4, SLC35D3, SLC35F1, SLC35F4, SLC36A1, SLC38A1, SLC38A2, SLC38A7, SLC39A10, SLC39A11, SLC41A2, SLC44A5, SLC4A10, SLC4A7, SLC5A11, SLC5A3, SLC6A15, SLC6A3, SLC6A6, SLC6A9, SLC7A1, SLC7A10, SLC7A11, SLC7A6, SLC9A4, SLC9A8, SMAD1, SMAD2, SMAP1, SMARCA5, SMARCD2, SNAI1, SNAI2, SNAPIN, SNTB2, SNX1, SNX10, SNX16, SNX18, SNX27, SNX30, SNX33, SNX6, SNX8, SOBP, SOCS1, SOCS3, SOCS6, SON, SORCS3, SOS1, SOX12, SOX13, SOX4, SOX9, SP4, SPAG9, SPAST, SPCS3, SPEN, SPHKAP, SPTLC2, SPTY2D1, SRGAP3, SSBP2, SSBP3, SSH1, SSH2, SSR3, SSX2IP, ST8SIA4, STAC, STAG2, STARD3, STC1, STIM2, STIMATE, STK17B, STK35, STK38L, STK39, STOML1, STOX2, STRN, STX16, STX17, STX1A, STX2, STX6, STX7, STXBP1, STXBP5, STYX, SUCLG2, SUPT3H, SURF4, SUSD6, SUV39H2, SYN2, SYNCRIP, SYNGR3, SYPL1, SYT4, TAB3, TACC1, TADA2B, TAF4B, TANK, TAOK1, TASP1, TBC1D10B, TBC1D2B, TBL1X, TBPL1, TCF7, TCP11L1, TDG, TEAD1, TENT2, TENT4B, TENT5A, TENT5C, TET1, TET3, TFDP1, THAP12, THBS2, THEM4, TIA1, TIMP2, TIMP3, TLCD4, TLL2, TM4SF20, TMC7, TMCC1, TMCO1, TMED10, TMED2, TMED3, TMED7, TMEFF1, TMEM106B, TMEM121, TMEM121B, TMEM135, TMEM170B, TMEM181, TMEM192, TMEM229A, TMEM26, TMEM41B, TMEM59, TMEM87A, TMEM97, TMOD2, TMTC3, TNFAIP2, TNFRSF10B, TNIP1, TNKS, TNPO1, TNPO3, TNRC6A, TNRC6B, TNRC6C, TNXB, TOGARAM1, TOX, TP53, TP53INP1, TPM4, TPRG1L, TRAF3, TRAM2, TRDN, TRERF1, TRIL, TRIM23, TRIM9, TRPA1, TRPM7, TRPS1, TSC1, TSPAN2, TSPAN33, TSPYL4, TTBK1, TTC28, TTC39A, TTC8, TTLL7, TTPA, TUBGCP3, TULP4, TUSC3, TWF1, TXNDC5, UAP1, UBAC1, UBE2D2, UBE2D3, UBE2F, UBE2G1, UBE2I, UBE2J1, UBE2K, UBE2O, UBE2R2, UBE2V2, UBE3C, UBN1, UBN2, UCP3, UGT2A3, UNC5C, UNC5D, UNKL, USP15, USP2, USP37, USP44, USP45, USP47, USP48, UST, VAMP3, VANGL1, VAPA, VASH1, VAT1, VAT1L, VAV2, VAV3, VCF1, VIP, VKORC1L1, VOPP1, VPS13C, VPS26B, WASHC4, WDR1, WDR26, WDR44, WDR7, WDR82, WIPF1, WIPF3, WNK3, WNT5A, WNT7B, WWP1, WWTR1, XPO1, XPR1, YAF2, YOD1, YPEL2, YPEL5, YTHDC1, YTHDF3, YWHAZ, ZBED4, ZBTB10, ZBTB11, ZBTB34, ZBTB39, ZBTB40, ZBTB41, ZBTB6, ZBTB7A, ZCCHC10, ZCCHC14, ZCCHC2, ZCCHC24, ZCCHC4, ZDHHC17, ZDHHC20, ZDHHC21, ZEB2, ZFAND5, ZFC3H1, ZFP36L2, ZFYVE26, ZMYND8, ZNF148, ZNF197, ZNF200, ZNF264, ZNF280B, ZNF382, ZNF507, ZNF518A, ZNF521, ZNF608, ZNF644, ZNF652, ZNF704, ZNF706, ZNF71, ZNF711, ZNF746, ZNF770, ZNF831, ZNRF1, ZPBP2, ZSCAN22, ZSCAN29, ZSWIM5, ZSWIM6, ZYG11B

Column: 1471-2164-15-181-S7.XLSX-bta-let-7a-5p_target_genes-bta-let-7a-5p_target_genes_1122_highly_predicted_genes
Genes (1100): A1CF, AAK1, AARSD1, AASS, ABCB9, ABCC10, ABCC5, ABL2, ABT1, ACER2, ACER3, ACP1, ACSL6, ACTA1, ACTR10, ACVR1B, ACVR1C, ACVR2A, ACVR2B, ADAMTS1, ADAMTS14, ADAMTS15, ADAMTS5, ADAMTS8, ADCY9, ADGRG1, ADIPOR2, ADRB1, ADRB2, ADRB3, AEN, AFDN, AFF2, AHCTF1, AKAP5, AKAP6, AKAP8, AKT2, ALKBH1, ALPK3, AMMECR1L, AMOT, AMT, ANAPC1, ANGPTL2, ANKFY1, ANKRA2, ANKRD12, ANKRD28, ANKRD33B, ANKRD46, ANKRD49, ANKRD52, AP1S1, AP4E1, APBA1, APBB3, APC2, APPBP2, ARFGEF3, ARG2, ARHGAP20, ARHGAP28, ARHGEF15, ARHGEF7, ARID3A, ARID3B, ARK2C, ARL4D, ARL5A, ARL6IP6, ARMC8, ARPP19, ARRDC4, ASPHD2, ASPNAT, ATAD2B, ATAD3A, ATAD3B, ATF7, ATG10, ATG16L1, ATG4B, ATG9A, ATP2A2, ATP2B4, ATP6V0A1, ATP6V1F, ATP7B, ATP8B4, ATPAF1, ATXN1L, ATXN7L2, ATXN7L3, AURKB, AVEN, B3GAT1, B3GAT3, B3GNT7, BACE2, BACH1, BAHD1, BBX, BCAP29, BCAT1, BCL2L1, BCL7A, BEGAIN, BEND4, BIN3, BLTP3A, BMP2K, BNC2, BRD3, BRF2, BRWD1, BRWD3, BSG, BSN, BTBD3, BTBD9, BTF3L4, BTG2, BZW1, BZW2, C1GALT1, CACNA1D, CACNA1E, CACNA1I, CACNG4, CALCOCO2, CALM1, CALN1, CALU, CANT1, CAP1, CAPG, CAPN3, CARHSP1, CASK, CASKIN1, CASP3, CBFA2T3, CBL, CBX2, CBX5, CCDC141, CCDC93, CCL3, CCL7, CCND1, CCND2, CCNF, CCNJ, CCNJL, CCNT2, CCNY, CCR7, CD200, CD200R1, CD276, CD86, CDC14B, CDC25A, CDC34, CDC42SE1, CDCA8, CDH22, CDIPT, CDK14, CDK6, CDKAL1, CDKN1A, CDV3, CEBPD, CEMIP2, CEP120, CEP135, CEP164, CERCAM, CGNL1, CHD4, CHD7, CHD9, CHIC1, CHMP2A, CHRD, CHST3, CHSY3, CHUK, CIAO2A, CLASP2, CLCN5, CLDN12, CLDN16, CLP1, CMTM6, CNOT2, CNOT6L, COIL, COL11A1, COL14A1, COL15A1, COL1A1, COL1A2, COL24A1, COL3A1, COL4A1, COL4A2, COL4A5, COL4A6, COL5A2, COL9A3, COMMD9, COXFA4, CPA4, CPD, CPEB1, CPEB2, CPEB3, CPEB4, CPM, CPSF4, CRB2, CRBN, CRCT1, CRTAP, CRY2, CSDE1, CSNK1D, CSRNP3, CTHRC1, CTNS, CTSC, CUX1, CYB561D1, CYP19A1, CYP46A1, CYP4F2, CYTH3, DAD1, DAGLA, DAPK1, DCAF15, DCAF8, DCLRE1B, DCUN1D2, DCUN1D3, DCX, DDI2, DDN, DDTL, DDX19A, DDX19B, DENND11, DHX57, DICER1, DKK3, DLC1, DLGAP1, DLGAP4, DLST, DMD, DMP1, DNA2, DNAJA2, DNAJB9, DNAJC1, DNAL1, DOCK3, DOCK5, DOT1L, DPF2, DPH3, DPP3, DPYSL3, DRD3, DSG3, DSP, DTX2, DTX4, DUSP1, DUSP12, DUSP16, DUSP23, DUSP4, DUSP7, DUSP9, DVL3, DYRK1A, DYRK2, DZIP1, E2F2, E2F5, E2F6, EDA, EDEM3, EDN1, EEA1, EEF2K, EFHD2, EGLN2, EGR3, EIF2S2, EIF3J, EIF4G2, ELF4, ELK4, ELOVL4, ELP1, ENTPD7, ENTREP2, EPB41, EPHA3, EPHA4, ERCC4, ERCC6, ERGIC1, ERO1A, ESPL1, ESR2, ETNK1, ETNK2, EZH1, EZH2, F2, FADS2, FAM135A, FAM234B, FAM43A, FANCD2, FARP1, FAS, FASLG, FBXL12, FBXL19, FBXO32, FBXO45, FGD6, FGF11, FGF5, FHIP2B, FIGN, FIGNL2, FKBP10, FMO4, FNDC3A, FNDC3B, FNIP1, FOXN3, FOXP1, FOXP2, FRAS1, FREM2, FRMD4B, FRS2, FZD3, FZD4, GAB2, GABBR2, GABPA, GABRA6, GAK, GALC, GALE, GALNT1, GALNT2, GALNT4, GAN, GAS7, GATM, GCNT4, GDAP2, GDF6, GDPD1, GEMIN7, GFOD1, GHR, GIPC1, GJC1, GK5, GLRX, GNAL, GNAT1, GNG5, GNPTAB, GNS, GOLGA7, GOLT1B, GOPC, GPAT4, GPCPD1, GPR132, GPR137, GPR156, GPR26, GREB1, GRID2IP, GRIK2, GRIN3A, GRK3, GRPEL2, GSG1L, GTF2I, GTPBP3, GXYLT1, GYG2, GYS1, H2AZ2, HABP4, HAND1, HAS2, HBEGF, HCFC2, HDLBP, HDX, HELZ, HIC1, HIC2, HIF1AN, HIF3A, HIPK2, HK2, HLF, HMGA1, HMGA2, HMOX1, HNRNPH2, HOOK1, HOXA9, HOXC11, HOXD1, HRAS, HS2ST1, HTR1E, HTR4, HYOU1, ICMT, ICOS, IDH2, IFIT5, IFRD1, IGDCC3, IGDCC4, IGF1, IGF1R, IGF2BP1, IGF2BP2, IGF2BP3, IGLON5, IGSF1, IKBKE, IKZF2, IL10, IL13, IL6, IL6R, IMPG2, INO80D, INPP5A, INSR, INTS2, INTS6L, IPO4, IPO9, IQCB1, IRGQ, IRS2, ISLR, ITGA11, ITGB3, ITGB8, KATNAL1, KCMF1, KCNA6, KCNC1, KCNC4, KCNJ11, KCNJ16, KCNQ4, KCTD10, KCTD16, KCTD17, KCTD21, KHNYN, KIAA1549, KIF1B, KIF21B, KIFC2, KLF8, KLF9, KLHDC8B, KLHL23, KLHL24, KLHL31, KLHL6, KLK10, KPNA1, KPNA4, KRAS, KREMEN1, KRT19, L2HGDH, LAMP2, LBH, LBR, LCOR, LCORL, LDB3, LEPROTL1, LGR4, LHCGR, LIMD1, LIMD2, LIMK2, LIN28A, LIN28B, LINGO1, LIPH, LIPT2, LMLN, LMX1A, LOXL3, LOXL4, LPGAT1, LRATD2, LRFN4, LRIG1, LRIG2, LRIG3, LRRC10B, LRRC20, LRRC8B, LSM11, LUC7L3, LY75, MAP3K1, MAP3K2, MAP3K3, MAP4K3, MAP4K4, MAPK11, MAPK1IP1L, MAPK6, MAPK9, MARS2, MASP1, MATCAP1, MBD2, MBTPS2, MDFI, MDM4, MED28, MED6, MED8, MEF2C, MEF2D, MEGF11, MEIS2, MEIS3, MEX3A, MFAP3L, MFSD8, MGA, MGAT3, MGAT4A, MGLL, MIB1, MICAL3, MIEF1, MLLT1, MLLT10, MLXIP, MMP11, MNT, MON2, MRM1, MRPS24, MRPS33, MRS2, MSR1, MTDH, MTMR12, MTMR3, MTPN, MTRR, MTUS1, MXD1, MYC, MYCBP, MYCL, MYCN, MYO1F, MYO1H, MYO5B, MYRIP, NAA30, NAP1L1, NAPEPLD, NCOA1, NCOA3, NCOR1, NDST2, NDST3, NEDD4, NEDD4L, NEFM, NEK3, NEMP1, NEXMIF, NF2, NGF, NHLRC2, NHLRC3, NID2, NIPA1, NIPAL4, NKD1, NKIRAS2, NLK, NLN, NME4, NME6, NMNAT2, NNT, NOS1, NOVA1, NPEPL1, NPHP3, NRARP, NRAS, NRK, NRTN, NSD1, NTN1, NTRK3, NUMBL, NUP98, NXN, NXT2, NYNRIN, OLFM4, OLR1, ONECUT2, OPA3, OPRM1, OSBPL3, OSMR, OTUB2, OTUD3, OTULINL, P2RX1, PACS2, PAG1, PAK1, PALM3, PANX2, PAPPA, PARD6B, PARM1, PARP8, PARS2, PBX1, PBX2, PBX3, PCDH19, PCGF3, PCYT1B, PDE12, PDGFB, PDP2, PDPR, PEG10, PEX11B, PGM2L1, PGRMC1, PHACTR2, PHC3, PHF8, PHOSPHO2, PIGA, PIK3IP1, PITPNM3, PKIA, PLA2G15, PLA2G3, PLAGL2, PLCXD3, PLD3, PLD5, PLEKHA8, PLEKHG6, PLEKHG7, PLEKHH1, PLEKHO1, PLPP5, PLPP6, PLXNA4, PLXNC1, PLXND1, PM20D2, PMAIP1, PNKD, POC1B, POGZ, POLD2, POLL, POLR2C, POLR2D, POLR3D, POM121, POM121C, POU2F1, POU2F2, PPARA, PPARGC1A, PPARGC1B, PPP1R15B, PPP1R16B, PPP1R7, PPP2R2A, PPT2, PPTC7, PRDM1, PRDM2, PRIM1, PRKAA2, PRKAB2, PRPF38B, PRR18, PRR23A, PRRX1, PRSS22, PRTG, PSORS1C2, PTAFR, PTAR1, PTGS2, PTP4A2, PTPRD, PTPRO, PTPRU, PURB, PXDN, PXT1, PYGO2, RAB11FIP4, RAB15, RAB22A, RAB3GAP2, RAB40C, RAB8B, RABGAP1L, RAG1, RALB, RALGPS1, RAMAC, RANBP2, RASGRP1, RASL10B, RB1, RBM19, RBM38, RBMS1, RBMS2, RCN1, RDH10, RDX, RFX6, RGS16, RGS6, RHOB, RHOG, RICTOR, RIMKLA, RIMS3, RIOK3, RNF170, RNF20, RNF38, RNF44, RNF5, RNF7, RNF8, RNMT, RORC, RPL36A, RPP38, RPS6KA3, RPUSD3, RRAGD, RRM2, RRP1B, RRP8, RSPO2, RTKN, RTL9, RUFY2, RUFY3, RUNX1T1, S100A8, SAMD12, SAP30L, SBK1, SBNO1, SCARA3, SCD, SCN11A, SCN4B, SCN5A, SCRT2, SCUBE3, SCYL1, SCYL3, SDK1, SEC14L1, SEC14L5, SEC24C, SEC31B, SECISBP2L, SEMA3F, SEMA4C, SEMA4F, SEMA4G, SENP2, SENP5, SERF2, SESTD1, SFMBT1, SFT2D3, SGCD, SH2B3, SH3RF3, SIGLEC14, SIGMAR1, SIM2, SIRAL2, SLAMF6, SLC10A7, SLC12A9, SLC16A10, SLC16A14, SLC16A9, SLC1A4, SLC20A1, SLC22A23, SLC25A1, SLC25A13, SLC25A18, SLC25A24, SLC25A27, SLC25A32, SLC25A4, SLC2A12, SLC30A4, SLC30A6, SLC30A7, SLC31A1, SLC31A2, SLC35D2, SLC37A4, SLC38A1, SLC38A9, SLC45A4, SLC46A3, SLC4A4, SLC4A7, SLC5A6, SLC5A9, SLC60A1, SLC66A1, SLC6A1, SLC6A15, SLC7A14, SLC8A2, SLC9A9, SLCO5A1, SLF2, SMAD2, SMAP2, SMARCAD1, SMARCC1, SMC1A, SMCR8, SMOX, SMUG1, SNAI3, SNAP23, SNN, SNX1, SNX16, SNX30, SNX6, SOCS4, SOCS7, SOST, SOX13, SOX6, SP8, SPATA13, SPATA2, SPCS3, SPEG, SPIRE1, SPRYD4, SPTBN4, SRD5A3, SRGAP1, SRGAP3, SSH1, ST3GAL1, ST8SIA1, STAB2, STARD13, STARD3NL, STARD9, STEAP3, STIMATE, STK24, STK40, STRBP, STRN, STX17, STX3, STXBP5, STYX, SUB1, SUCLG2, SULF1, SULF2, SURF4, SYNC, SYNCRIP, SYNJ2BP, SYPL1, SYT1, SYT11, SYT2, SYT7, TAB2, TAF9B, TAGLN, TAOK1, TARBP2, TBKBP1, TBX5, TEAD3, TECPR2, TET2, TET3, TEX261, TGDS, TGFBR1, TGFBR3, THAP9, THBS1, THOC2, THRSP, TIA1, TIMM17B, TLNRD1, TLR4, TMC7, TMED5, TMEM121B, TMEM135, TMEM143, TMEM26, TMEM41A, TMEM65, TMOD2, TMPO, TMPPE, TMPRSS2, TMTC3, TNFAIP3, TNFRSF1B, TNFSF10, TNFSF9, TOB2, TOR1AIP2, TP53, TPM2, TPP1, TRABD, TRANK1, TRAPPC1, TRHDE, TRIB1, TRIB2, TRIM41, TRIM67, TRIM71, TRIOBP, TRMT1, TRPM6, TSC1, TSC22D2, TSPAN18, TSPAN2, TSPYL5, TTC31, TTC39C, TTC9C, TTL, TTLL4, TTLL6, TUSC2, TXLNA, TYMS, UBE2G2, UBFD1, UBN2, UBXN4, UCHL5, UFM1, UGGT1, UGT8, UHRF1, UHRF2, ULK2, UNC5A, USP12, USP20, USP21, USP24, USP32, USP38, USP44, USP47, USP6, UTP15, UTRN, VANGL2, VASH2, VAV3, VCF1, VCPIP1, VGLL3, VIM, VIRMA, VPS26B, VPS39, VSNL1, WARS2, WASL, WDR37, WIPI2, WNK3, WNT1, XK, XKR8, XRN1, XYLT1, YAF2, YIPF1, YOD1, YPEL2, YTHDF3, ZBP1, ZBTB10, ZBTB39, ZBTB5, ZC3H3, ZCCHC3, ZCCHC9, ZFYVE16, ZFYVE26, ZKSCAN5, ZMAT3, ZNF197, ZNF200, ZNF202, ZNF215, ZNF24, ZNF275, ZNF280B, ZNF282, ZNF341, ZNF347, ZNF354A, ZNF362, ZNF473, ZNF512B, ZNF516, ZNF566, ZNF583, ZNF641, ZNF644, ZNF652, ZNF689, ZNF697, ZNF710, ZNF740, ZNF784, ZNF81, ZNF879, ZPLD1, ZSWIM4, ZSWIM5
